Source: Rummagene, which extracts columns of genes from supplementary tables. Genes are given as human symbols even where the study used another organism, and not in the table's order.

Genes (2441): FZD10, ITGB8, TCF3, WNK1, MAT2A, ENTPD5, LIMD1, KCNJ1, PRKCB, ARHGAP20, CRTAP, SRFBP1, SCAMP1, GPR85, TMEM255A, MOSPD1, IL7, MTMR3, TRANK1, SNRPC, PTGES3, CHD1, SCN8A, TCAIM, KCNC4, HIC2, TMED2, RELN, EIF3J, NTRK2, SGMS1, GABBR2, NR1H2, FAM199X, GOLGA1, ABHD3, FRMD4A, PTP4A1, SNX30, ATP8B1, PSEN1, CPTP, EDEM3, FZD4, VEZF1, TBL1XR1, NEDD9, PCDHA6, TCF12, RREB1, AREL1, LDHA, CCDC50, SOX11, RAN, SLC22A23, POGK, CHMP2B, SYNJ1, SYT4, CDC23, POLI, ZBTB26, TBPL1, SETD1B, QKI, SLC4A10, CLASRP, XIAP, MTOR, SGTB, KPNA3, CD69, JADE3, LSM12, IGSF8, C5orf22, HGF, SLC9A6, IRX3, GOLGA6A, RELB, MOB1B, ARHGEF7, SH3GL2, MAN1A2, PLAG1, MAP4, CDK14, GOPC, SLC1A3, PAPPA, ASH1L, NR2F6, MED26, CHP1, ZNF197, BNIP3L, ZNF704, ZNF106, NCBP3, TRIM2, SPATA2, TPPP, HAUS6, SMS, STRN3, GIT2, PALM2AKAP2, POLE4, DPYSL3, RIMOC1, NAA30, TMEM237, GRAMD2A, BNC2, ATG16L1, WDR47, JOSD1, LARP1B, CACNB4, EIF4G3, UHRF1, ETV1, TAB1, CHAC1, SRP54, GNAI1, FBXO22, TOX, OSTM1, GTF2E2, SPCS2, ENO2, NRK, RAB11FIP5, ABHD2, APOA2, KIF16B, PAN2, MYO10, SRSF3, USP25, PPP2R1B, ENDOD1, SPRY3, PHOX2B, SYNCRIP, PDCD7, RNF2, A1CF, PLEKHH2, TRMT13, TWNK, CSDE1, NFIB, FAM117B, PRRC2C, FAM91A1, MYBL1, USP15, MID1, TRIP12, UBE2L3, EIF4E, AHR, ELMOD2, ICE1, PCDHA5, UBQLN4, CUTC, SLC5A1, ARID5B, WEE1, FBLN5, GABRA1, YWHAZ, NRBP1, GPR158, PHYHIPL, FAM204A, NOTCH1, MTHFD1L, DAD1, STX3, NIN, KMT2C, ATXN1L, PLEKHA1, NR1D2, PKD2, CALCB, MXI1, BRIP1, SLC2A3, EBF3, SEC24A, FEZ2, NPAS2, SNCG, LDLRAD4, UBR4, AZI2, CCND2, FBXL5, TJP1, RERG, SLAIN2, VEGFA, CBL, CRY1, MS4A1, TTBK1, ADCY9, CTNND1, PER3, PCDH17, HSPBAP1, MTMR2, BTBD3, HYCC2, ADGRL1, TMEM33, MTF1, ZC3H12C, SH2D2A, TLE4, PKP2, RC3H1, FPR3, IDE, ITM2A, PLN, CASP3, ANO3, LMX1A, NAA16, MRFAP1, SDHC, RDH10, DICER1, LRRC1, RNF19A, HOXA5, WIPI2, HECA, BTLA, ACAP2, BACE2, NMD3, CNOT6, COPS2, TFPI2, HOOK3, NUP58, NMT2, KLHL18, RALGAPB, PICALM, MED20, HBS1L, APP, RGS7BP, SMG1, CTSB, DIMT1, FOXP1, BLTP3A, SORBS2, ATP6V1B2, PAPOLA, SECISBP2L, CREBBP, DCTN4, BCL2L13, PCDHGA5, BCL2L2, LIMK2, PACSIN1, ARPP21, ISM2, ADD2, WDR33, ZDHHC9, NOVA1, KMT2D, FXN, B4GALT3, SNX3, PCDHGA3, ZBTB44, PRDM4, CBX3, TSC22D1, TSPOAP1, DDIT4, LNX2, ENTPD7, YWHAB, SCOC, POGLUT1, PCDHA2, BCL2L1, CDKN2AIP, SMAP1, AP1S2, NEUROD1, PLP2, SFR1, BST1, PIK3R3, SLC15A4, SH3BP4, PROS1, TARDBP, CCSER2, TGFBR2, MASP1, PAK3, ARL8B, SC5D, YBX1, IGLON5, SEMA3A, SLC44A1, CSNK1A1, IRF2BP1, CCDC88A, PTPN3, CSNK1G1, IFFO1, HOXA10, ENKUR, FOS, FGD6, CNIH3, FAM135A, OLFM1, VSNL1, TFPI, MAP3K3, RNF217, ATG4A, HMGA1, GNPNAT1, TGM3, CUL2, CDC14B, THSD7A, SPRY1, DLL1, KCNJ2, FAM110C, VPS13A, SDHAF4, CCDC138, PIP4P2, GHR, ULK2, FAM120A, HSPA4L, PNN, STRN, COL2A1, CRYBG1, GLRA2, TIA1, SYT6, SLC9A8, SIK2, PCDHA13, LONRF1, CCL16, SEC24C, C1orf21, CNOT6L, CNTNAP2, ESPN, RBMS3, RBBP5, OGN, CYTH3, CAMKK2, HOOK1, NRG1, JADE1, DGCR2, BLOC1S4, USP31, RNF20, GCC2, LRP12, PCDHGB2, BCL2L11, PLSCR4, STYX, ZFP36L1, ITGA2, SYNDIG1, DLG2, HPCAL4, PTHLH, TRAM1, ZNF395, DDX52, CCPG1, SNURF, FUBP1, PPP2R5C, SPATA13, HP1BP3, ZMIZ1, LVRN, UBR3, GABRB3, ANK3, TRIM58, LUZP1, ZNF507, SYNE1, CD40, PIP4K2B, WNT3A, PPARGC1A, CUL5, PPFIA3, COL1A1, SIAH1, GXYLT1, SETD7, SPIN1, CCDC91, DESI1, NUDT8, CDK17, GRSF1, ZBTB34, BICRA, TMEM260, KDM7A, SERF2, MAPK6, SSH2, CDC42SE2, MAPK8, ATXN1, SLC7A2, ARIH2, POT1, ARPC5L, TRIM33, MEGF9, FCGR3A, BAZ1A, CYB5R4, NUDT17, HNRNPU, REPS2, RAD21, NRCAM, SRGAP2, PRKAG3, MYNN, NSD2, SEL1L, ERLIN2, SFRP2, MAP1B, MBTD1, ZNF536, ADAM7, APLN, TMPO, ATG14, TMEM154, PTPRM, ATXN7L1, ADAM11, BOLA3, ZBTB8A, PCDH11X, MAPK4, ETF1, COPS7A, SLC25A24, SERP1, EPHA7, DIO2, ADGRL3, UBE2D4, ZC3H4, NR2C1, TNK2, B3GNT2, PPM1E, SLC4A7, EI24, ARRB1, LPP, UBFD1, GANAB, APPL1, USF3, STRIP1, LMAN2L, MAFG, ATL2, LHX8, VCAN, ACSL4, GOLGB1, SHISAL1, RNF38, TNPO1, ZFPM2, SVEP1, MTO1, CA2, ZXDB, TAF5, ZNF317, BCAT2, DTNA, VOPP1, IL1RAPL1, FYCO1, IGFBP1, SIGMAR1, EIF1AX, ZSCAN29, SAV1, KDM3A, GABBR1, SLC30A4, SLCO1A2, GABRA6, FAM168B, STAT5B, ZBTB39, NOTCH3, ZNRF3, KBTBD2, CSMD3, SNTB2, PPP2R5E, GPR63, SPOPL, PDS5B, PDCD4, HMG20A, ZNF318, PTAR1, GATA3, KY, NSL1, UBLCP1, STARD3NL, ALDH8A1, SOWAHC, SCRT1, SLC7A11, RUNX1T1, GRK2, ARF4, ZCCHC14, KANK4, KCNK2, SHC4, KLHL42, HABP4, HS2ST1, PPME1, AHCYL2, TRPC5, SPOCK1, NDST1, SLC38A4, SNX27, EIF4B, CHD6, RNF24, SERTAD3, YAF2, ASIC1, MAPKAP1, PDE3B, UBE2D2, ADAMTS5, TMTC3, SLC5A7, GADD45G, BCCIP, MAP3K9, PIP4K2C, PPP1R12B, PLXNA2, POU2F1, AK2, TRAM2, SYT11, PPTC7, TMX3, VKORC1L1, CERT1, BAZ2A, PHF20, MXD1, ABCG4, MFN1, DCAF12, PCDHA9, MNT, TTC14, NEIL1, PARD6B, AMMECR1, UBR1, MIB1, CARMIL1, HECW2, MFN2, ANK1, SLC46A1, ZC3H12B, PCMT1, IP6K2, PDE5A, CDON, USP28, QTRT2, SUFU, ARHGAP5, STC1, GJB6, RUSC1, SOCS2, C17orf58, DYNC1LI2, C11orf58, SFXN1, SMC3, KIF1B, UNC119B, PDS5A, AGO4, NHSL3, PXT1, ZBTB33, SLC25A15, SPTBN4, VCP, DCUN1D3, TECPR2, CAPRIN1, CAMKK1, EYA1, CD164L2, TMED5, GLUD1, PLXNA1, MMP19, PRKCE, USP9X, ALAD, SREK1IP1, USP10, LAMC1, RNGTT, FAM53C, RAF1, RAB27A, DYNC1I1, CHEK1, NUP35, ZYX, ASXL1, DIRAS1, DRD1, POLDIP2, ESRRA, MYB, RYBP, PCDHA7, SSPN, KCNN4, TMTC2, CDK5R1, SCIMP, PPIL4, C6orf120, RALB, NREP, PDIK1L, AMD1, PDK4, MBNL2, HOXA3, IRF2BP2, ZIC1, MFAP5, ZFX, CCAR1, MTURN, DACH1, SEMA6D, MTMR10, CLASP2, MON2, PPP3CB, SNX18, CPEB3, USP42, SLC26A7, CEP57, RBAK, PRKAR1A, RPRD1B, ATP6AP2, SH2D4B, CASK, NLN, ANKRD36B, RSPO3, PRKAB2, BCLAF3, ANKRD12, TNRC6A, SESN3, SERBP1, SKP1, ATP2B2, SHANK3, ANKRD50, SLC17A1, STK38L, MBOAT1, LTN1, GAL3ST3, LYPD3, ELFN2, TCF4, MIER3, MIA3, EIF4G2, TET1, AQP11, SMARCAD1, PAIP1, WDR77, ARIH1, DSC3, HMGN4, SF1, CDC27, EIF5A2, RTKN2, CKAP4, SNRK, NCS1, USP47, SERTAD2, RARB, UBE2R2, LRBA, EFNA5, TAB3, THOC2, GNPTAB, CACNG7, NR4A3, SELENOI, KIF3B, GOLGA8B, CREB5, FAM131B, SHROOM4, MDFIC, ZFAND5, PPP6R3, HTT, TIPRL, NAV1, TSC1, USO1, AGPAT3, SMYD5, RGS4, CCNI2, CCNE1, AP2B1, ADNP, MAN1A1, SESN1, GLS, IHH, HIPK3, RAB6A, GGA3, FGFR1, RFX7, CNTN4, SEMA3D, CAMSAP1, PPP6C, GRP, SYT1, EPB41L4B, ELAVL2, TUSC1, SGCD, UBE4B, KCNA6, BTBD7, ZNF652, NAA20, SDCBP, PDPK1, RTL3, CALU, SHROOM3, HIGD1A, ZDHHC7, SNCA, WIZ, PPP1R7, GABRA4, CRLF3, RBMX, TAFA1, TENT4B, RECK, DLG4, SLC2A14, CLYBL, FGF7, PPP2R3C, UNC80, GPC3, PSME3, UST, STK11, PKIA, SERPINE1, WBP11, IVNS1ABP, SMARCE1, KIF23, AMER1, CCNB1, ZDHHC3, OPCML, DSEL, SEL1L3, SHOC2, SPTY2D1, SMIM3, RAI14, POMGNT1, SLC36A1, DNAJB12, MBNL1, RBMS1, FAM168A, MTFR1L, FBXO3, SCN2A, GRIN2A, FOXN2, RYK, GLO1, SALL1, CRKL, SMAD6, LCOR, TMEM168, CACNA2D1, ARHGAP19, PTCH1, CNBP, SPRED1, UBTF, FGF18, SDK1, ELK4, SV2B, PHIP, CDC42, ADCYAP1, GRM1, RAB11FIP2, PCNP, XPO1, DIPK2A, KRAS, FBXO28, PTH, SUZ12, PTK2, RUNX1, TMEM181, RAB1B, RBPJ, RHOQ, INSIG2, FADS1, CCDC43, LPGAT1, COX8A, SDC2, HMGA2, ARRDC3, FBXO21, AGFG1, LRRC8D, NNT, WDR45B, DCAF7, IGF1R, RETREG2, PAFAH1B2, UBE2V1, EML4, AP3B1, RGMB, SGK1, EGLN3, BTBD1, STEAP2, ENPP2, SLMAP, VPS4A, LIN28A, EDNRB, ADRA2B, SRRM3, EHD1, PHF6, ZNF212, GOT1, KALRN, CYCS, LCMT2, MYT1L, FRYL, MYCN, VASH2, SAR1B, CTSK, HOXC8, AKIRIN1, ALDH1A2, XCL1, SEMA6A, TRAPPC10, DNAJC30, NR3C1, NAV2, RNMT, FCHO2, ICA1L, ZNF654, FBXW7, TSPYL1, EBF1, RBPMS, PPP4R3B, ITCH, C15orf40, OTOGL, F13B, CDK19, PNPLA2, SSX2IP, ATG9A, MAPK1IP1L, CCDC82, SLC35D1, LRP6, TSPAN5, CTDSPL2, CLCN3, MMP16, ADAMTS3, PCDHA1, ROBO2, MTUS2, CNTFR, EXTL3, GNAI3, PEDS1-UBE2V1, LACC1, MAP3K4, LGR4, PHACTR2, SDE2, SPSB4, MIDEAS, OTUD6B, ACP1, PIK3C2B, CREBRF, SF3A3, KMT2A, THAP12, SRF, GK, IRS2, ATRN, DVL1, MMP24, TMC7, CDKN2B, HSPA2, CPS1, XPO4, HIPK1, RAB30, PRTG, DSG1, CELF2, GABRB2, ACOX1, LRP2, NUMB, PHC3, CCDC121, GKAP1, SHANK2, AFF2, HS3ST5, WDR82, PUM2, SUSD6, SCARB2, PRPF39, HNRNPR, SYNRG, BNC1, HTR4, DKK1, PEX19, TEX15, TNRC6B, PPP2R5A, REEP1, FAM81A, TMED9, TTBK2, FRMPD4, VDAC2, MIER2, ZMAT2, CCNJ, UPF2, PAIP2, RSBN1, RAD51D, FCGR3B, SLC26A3, MED13L, DNMT3A, SP4, NMT1, NUAK1, MEF2D, CAPZA1, SETD5, JARID2, GATAD2B, TRPC1, ADAMTS6, CLEC1A, CMPK1, SLC17A6, SBDS, HLF, EVA1A, CDK6, LSM14A, HBEGF, EHD4, XPOT, PAK2, UBE4A, CADM3, OST4, DNAJC5, ZNF185, WDTC1, ZNF609, STAG2, SIK3, CEP135, PAG1, LAPTM4A, CCDC66, MMS19, CA10, VDAC1, HACD2, RIPPLY3, EXTL2, SNX13, BLMH, GSE1, RBFOX3, UBE2A, EFNB2, PAX6, SOD2, WIPF2, ARL2, KPNA1, LRATD2, TMEM248, GLS2, FGF13, PLXNC1, PIEZO1, ZDHHC16, CALN1, SREK1, CA7, NUCKS1, AK5, ZNF618, EIF4EBP2, NUDCD3, SLC16A4, TADA2B, BTG1, HIVEP1, GSTCD, SLC20A1, IPCEF1, PATZ1, PATL1, CAV1, COXFA4, TMEM26, FHIP2A, PABIR1, FURIN, DHRS7B, CAMK2D, PCDH9, CRIM1, PAX8, ARFGEF1, ZNF148, SRSF2, SPRYD3, XK, SRM, ANTXR1, MAP3K7, ALG9, AKT3, VPS54, OTUD7B, NLGN2, LATS1, TRIM35, SEMA4C, ADGRG7, ZFHX3, YWHAG, FNDC3A, KDSR, UTP25, DNAJC15, CNPPD1, KAZN, MIS12, VMA21, KCNIP2, RCC2, STXBP3, CTDSPL, TMEM131, THY1, VAPB, NIPAL3, LIN9, APOL6, C1QL3, ADAMTS9, SNAP91, DOLPP1, CORO2B, CRYBG3, CEP41, CAMK2N1, ZNF700, FNDC4, CLIP1, COPS4, ATXN7, EXOC5, PDP2, SLC60A2, TPD52, GDF6, MAPRE1, LINGO2, YTHDC1, SGIP1, YPEL2, TMTC1, FREM2, PDE4B, CDK8, GDAP2, G3BP2, PCDHGA6, SNX16, BCR, MSL2, ADAMTSL3, TCF21, ESR1, DCX, STAG1, SIKE1, MCM7, GCNT2, COX11, ZSCAN22, SPG21, IFNA2, PLS3, HMGN2, AXIN2, LRRN3, YRDC, TBC1D4, CEP128, NEGR1, NR2F2, HDLBP, E2F7, BTG2, ABI2, RSL24D1, TSPAN2, RAB5IF, HSPD1, EIF4ENIF1, NCAM1, DYNLT3, FOXN3, CAMKV, RECQL, TENT5C, SGPP1, TRIM67, PPP4R1, KCMF1, PURA, SPAST, CACUL1, NF2, DPP10, CLCN6, SLC25A46, PDXDC1, MFAP3L, HACD1, TNRC6C, PLEC, LTA, RB1, SLC2A13, SIX4, ENTREP3, VCPIP1, LASP1, DMP1, PIGK, CREB1, NQO1, RRAS2, MAGEB2, MAGI1, PCGF2, FNDC3B, ABL2, MED15, ATP1B2, CHST11, HIPK2, FRK, SPTLC1, PTPRD, NAA15, NEBL, USP14, DMPK, CCDC6, ARID1A, DCAF5, TIMM21, THUMPD1, SACK1A, NKTR, WASHC4, PRRG1, RSU1, NHLH1, ITGA9, GPC5, SALL4, BACH2, NF1, MAP3K2, SPAG9, WDR55, SMPD1, E2F6, LRRC8B, ERI2, RANBP6, TNIK, GBA2, SLC25A16, GCLC, SPATS2L, RPGRIP1L, GPR137C, YWHAH, SEH1L, ATP13A3, MMD, ST3GAL5, FASN, STRADB, CNMD, CAPZA2, NRARP, GREM2, POM121, ALDH1A3, DLEU7, INPP5B, OGT, MAP2K4, DSCAML1, PTPN4, B3GNT9, HPSE2, TRIAP1, IER3IP1, THRB, PTEN, PLCB1, C1orf226, DMD, BMPR2, NECAB1, ATP2B4, COL5A2, FCHSD2, NAB1, PDGFC, ENAH, N4BP1, E2F3, ADD3, RBM11, ZNF28, PLEKHF2, LINGO1, HNMT, UBL3, CNNM4, MCFD2, EDN1, PPIP5K2, RNF213, SCAF11, CUL4A, HTR2A, TIMP3, ARHGDIA, CDC25A, COBLL1, SCN3A, ATP5F1C, ITGB1, RNF141, BRCA1, KDM6B, NAV3, AKAP12, TTC13, SULF1, GRM7, RAP2C, WFDC8, TMEM250, IP6K1, FXR1, SYNJ2BP, FGL2, HIF1A, SMNDC1, ZNF440, WDFY1, DOCK9, MINDY2, SLC35A3, NOS1, DDX3Y, ADGRA2, AGGF1, PHF21A, OXR1, PDCD11, PBRM1, PAWR, DNM3, GNE, EED, BCL11A, PIK3C2A, U2SURP, UHMK1, TNFAIP3, YOD1, TSLIG3A, SACS, FRMD4B, NUDT21, CCDC178, AMBRA1, PCDHAC2, RPS6KA3, MARF1, CEP85L, CRELD1, RNF8, EDAR, YAP1, PPP2R2B, RAB35, ASPNAT, ZNF449, CCNYL1, HIP1, SMURF2, RAPGEFL1, FOXG1, C6orf62, NPAS3, PCDHGA8, ITPRIP, FSAF1, PRMT8, MARCKSL1, VAMP8, ATXN2, NDEL1, SYNC, TTC9, HTR5A, CIAPIN1, TOB2, AK3, TMEM245, LRRC59, ZNF827, MCTP1, FUCA2, PLP1, TSPYL4, NRP2, TMCC1, ST8SIA3, GPRIN3, WWP1, SLC7A1, RAB40A, LCORL, ARL4D, GYPE, FGFRL1, SESTD1, FOXJ2, LONRF3, LMTK3, CSNK1G2, UBE2J1, ZNF587, GALNT7, IPO11, SEMA4D, RAB11FIP4, ERC2, ERP44, KCTD6, STK38, GFAP, CAB39, PLOD2, TMEM117, ADAT2, NDFIP2, EGR3, CENPN, FAT4, LIN28B, FSTL5, HERC2, ATRX, AKAP13, GALNT2, GRB2, PFN2, ZNF24, SGMS2, RASAL2, KAT7, MAMLD1, PPP5C, FBXL14, GOSR1, STX5, PALLD, UBR5, TRAF3, CARM1, RTF1, TNFAIP1, MAP2K1, GSKIP, ARL5B, DPY19L4, TOP1, PARP1, ARHGAP32, MOB4, PBX3, STIM2, SOX6, YES1, AMOT, PRKAG2, NEMP1, KCNMA1, COL1A2, LEMD3, COL12A1, SRP72, TLR10, AIFM1, ACTG1, PAFAH1B1, NCOA2, ARNT, PRRT2, RASGEF1B, RBM24, SLIT1, CHD9, GJC1, ELOVL7, DUSP5, BCL9L, GLIS3, GOLGA8A, ZC3H7B, EPHA3, EEF1A1, TBKBP1, SYPL1, CACNA2D3, ITSN1, KIF21A, ZMYM4, CALM3, CUL3, NRSN1, PRR14L, SLC1A4, PCDHA4, IPO7, KPNA6, ADD1, ESRP1, RBFOX1, FBXO48, SLC71A2, ADAMTS18, THAP10, PDK3, UMOD, KCNK12, FAM13B, PSME4, CDK13, SYDE2, KCTD8, CHMP5, SMIM19, SASS6, PPAT, CILK1, NDRG2, HSDL1, WNT16, PRPS2, ARMC1, PLAGL2, SOX5, MED21, CPSF6, SINHCAF, COL19A1, EDIL3, CNN3, GLI3, NXT2, CFAP263, CHD7, EEF1AKMT3, FERMT2, KMT5B, CLCN5, TMEM135, ZMAT3, CXCL11, ZIC5, AGO1, MACROD2, ENPP6, AMOTL2, DCUN1D4, RET, ZBTB1, STAU2, TMX4, TBC1D12, PPP6R2, HMGN3, MIGA1, ZCCHC2, AGPAT5, NDST3, RAP1A, DPYSL2, MBD4, GAD1, ITGA4, ABI1, WASF3, ZBTB38, LRPPRC, HTR2C, PTGFRN, CPEB2, LIMD2, SORT1, LRIG1, UBN2, MIF4GD, ZNF711, SUN2, PURB, DEDD, TCERG1, FBXL7, PHLPP2, PHF19, MYH9, TRIM14, GNA12, FMR1, DCSTAMP, ACVR1, PCDHGA1, PPP1R12A, PELI2, MIER1, RACGAP1, SCAMP5, FYTTD1, ATP6V0A1, NXPH1, ZNF326, DCTN5, EPB41L3, VPS26A, AKAP11, CC2D1B, MIPOL1, TWF1, SMOC1, MBD2, SLC30A10, SBNO1, TK2, COCH, RNF125, KLHL28, CNNM2, FBXL20, HLTF, CRY2, SLC12A6, AZIN1, BPTF, OSBPL3, MAF1, ACER3, KLHL36, PCDHGC4, TMEM121B, ADGRL2, PDE8B, ZNF592, ZNF512, PCDHAC1, TACC1, GCC1, MYO5A, SACM1L, SMARCD1, TLK1, EXD1, SLC6A8, AP3M1, ZHX1, LY9, IL17RB, ST3GAL2, EIF5, LRIG3, NAALADL2, VDAC3, GALNT3, GNS, DLG5, LRIG2, CDADC1, MINK1, XIRP2, IDS, AJUBA, ELL, GPC6, DYRK1A, OTUD4, BORCS6, CLTC, PDIA6, GPR6, ZBTB10, PDE4D, SLC45A4, DAZAP2, SCN1A, SRGAP1, IGSF3, TTLL7, LIN7C, SH3GLB1, NAA25, CALCOCO2, GM2A, FNBP1L, UBE2H, SNX24, HBP1, LRRC14, PDK1, UBE2G1, SZT2, DLST, COX6B1, MBNL3, DUS1L, SLC35G1, WTAP, MXD4, ZNF620, LRRC15, NR2C2, ST13, C2CD5, FAM171A1, SH3TC2, MYO5B, NRIP1, IKZF4, SLC4A4, ZNF236, DIAPH2, SOAT1, PID1, HELZ, ERLIN1, STX6, PCDHGB1, AGPS, DESI2, SSR3, HAS2, CTDSP2, LRP1, TRIM26, CFTR, RBM6, PHF24, ARHGAP18, DNAJB14, RCAN1, NUDCD2, IRS1, MTSS1, CDC14A, SMAD7, DPH2, ZNF644, RAB10, BACE1, UTRN, HACD3, TMEM47, TSPAN9, CDC37L1, CYP2U1, ZNF548, UBE2W, LEPROTL1, SMAD2, CPD, B3GLCT, LRIF1, FEZF1, HSD17B11, THBD, KDM6A, IGF2BP2, RBBP6, OAS3, PLAGL1, CDV3, ANO6, CAMK2G, ORC2, UGGT1, COLEC12, LUC7L2, GPATCH2, GATAD2A, ADGRL4, PDZRN3, IRF2BPL, GRIK2, ARK2N, OLA1, TANC2, UBE2B, CD47, SLC30A5, PCGF3, BEX4, PCDHA3, ACRV1, OSBPL6, HNRNPA2B1, KCTD1, HSD17B13, TUBA1A, ARFGAP2, SMU1, SEMA4G, RDH11, SNX12, WNK3, KLHL7, CFL1, ACTC1, PCDHA12, OTX1, GRK5, TBC1D10B, NLK, RORA, MAMSTR, SEC11A, ZHX3, PCDHGB4, WNT4, PHAF1, ATF3, RUFY3, MADD, NOL4L, RBM12, TAOK1, RFWD3, EIF3A, EZH1, RIMKLB, TDG, KDM5A, SMG7, AVPI1, MLLT10, ARL6IP1, EIF2S3, ELOVL2, ITPRIPL2, TUSC2, ROR1, PCDHA8, ANKMY2, BACH1, SATB2, CYP1B1, HUWE1, CGGBP1, POU3F2, RBM46, PIGH, TTLL6, TGIF2, SQSTM1, ZNRF2, TAF1, KPNA4, SLC14A1, PLPBP, PCDH10, HCN1, HLCS, SLC25A5, SMAD5, BSDC1, GLUD2, GPCPD1, CLINT1, GMFB, ARMC8, CNOT8, SEC24B, EN2, DLL4, PPP1R2, DCLK1, KCNAB1, UBE2D3, GSPT1, PPM1D, BANF1, PRKD3, C12orf76, MATR3, TGFBR3, UBE2Z, ASB1, RAG1, SENP5, GRPEL2, XPR1, CCDC198, YTHDC2, GALNT13, RUNX3, CDC42SE1, ABCF1, TMEM254, SRRM4, MAP4K5, CDH9, AP1G1, SEMA5B, ACVR2B, GATA5, RAP2A, CDK12, CHIC1, RPE, HOXD10, TAB2, TXLNG, IARS1, HOXA1, SLC38A2, POLR2M, PCSK7, INSIG1, SIK1, ZNF567, RAB9B, HSD17B12, NECAP1, FAF2, ENSA, ZFP91, PDZD2, AFF4, LBH, C2orf42, SLC8A3, DTD2, TMEM184B, H2AZ2, PBX1, INTS2, SIN3A, CHSY3, FGFR2, PRSS16, IL15, PSPH, PHACTR4, KLHL14, GABRB1, ZNF124, STIMATE, DAZL, GREB1L, RERE, TGFBR1, RICTOR, MS4A7, OSMR, KIAA1549L, ITPR1, SNAP29, DET1, ARHGAP17, CISD2, GPR12, PDE4A, KLF4, ELP1, FOXP2, ANKFY1, KMT5A, HSPB6, DISC1, SLC8A2, JADE2, TFRC, DIAPH3, ANKRD52, ZBTB22, BCL2, HOXB5, NFYB, SLC17A5, EYA4, IGFBP5, PCDHGA7, GORAB, USP8, LARP4, BRWD1, KPNA5, MED1, SLC38A9, ACVR2A, NOTCH2, CCNJL, PPP1CB, BAZ2B, KLF12, ACTR2, CACNA1C, VPS33B, NECTIN1, PCDHGC3, SCYL3, BASP1, MAP7, EXT2, INO80D, SLC1A2, FBXW2, DHX15, BPNT2, PNISR, PSEN2, SLITRK1, HDGFL3, XPO7, VGLL4, HOMER2, ETNK1, CCDC93, CCNP, CD80, BDNF, ATP11A, DNAJB4, TUT4, DOCK1, FSTL4, INSR, RBSN, CAMTA1, CCDC120, EDA, RASSF4, FAT3, TFCP2L1, IKBKE, MECP2, EFNB1, CELSR2, ADGRB1, ALS2, YARS1, SLU7, SRSF10, ARL4A, RNF111, PPM1A, CYP4V2, TMEM97, MYCL, KDM2A, SCAF8, WAPL, SLC6A9, RNF13, IPO9, RASSF5, DOCK5, MBD6, CELF1, SLC20A2, KATNBL1, CNOT7, TFAP2D, JAKMIP2, ROCK2, NFIA, SRSF1, TENM3, SPRY2, MN1, RBM17, TAOK3, ST8SIA4, FBXO10, NLGN1, FBXL13, TASOR, VEGFD, PCGF5, ERBB4, ITPKC, TGFA, FAM133B, DENND4C, MKX, KDM3B, GREM1, ZMYM2, NIPA1, CLOCK, CSNK1G3, ABCC1, CAND1, PSD3, CHD2, CCNT2, ST6GALNAC3, CHRD, KIAA0232, MACROH2A1, RCOR1, NAP1L1, DLX6, MAZ, PI4KB, PGCKA1, STX17, ST8SIA5, LTB, STK35, PIM1, GATA6, LAMP5, EXOSC2, DDX18, NPY1R, FBN1, GGA2, ANKIB1, SOCS7, ZNF425, PRKG1, ZMAT5, SLAIN1, LRRC55, PLD1, ARID2, SYT10, ARF6, SKIC8, FLRT2, SH2B3, ARHGAP26, PCDHGA2, PITPNA, TCF20, TAL1, ANKS1A, TSC22D2, FSTL1, DCBLD2, FZD5, KIF5A, DNAJC3, SLC12A2, R3HDM2, PIK3R1, ATP23, ANO4, PCDHA11, MGA, CHRM1, ANGPTL4, MESD, ESRRG, CNTNAP1, SETD3, FCHSD1, OS9, OSBP, GTPBP2, ALDOC, CEP350, CD164, ZNF649, LRRTM2, ATF7, LYST, SLITRK3, RIMS3, KIF5C, PCCB, BCAP29, ADGRB3, POU4F2, PIK3CD, YTHDF3, CCT4, ASPH, POLD3, SMG6, LATS2, LHFPL3, VTI1A, BHLHE41, SH3BP5, LRRFIP2, RNF11, PPP1R8, EGLN1, GPATCH8, ZDHHC17, NUP50, BRMS1L, MKNK1, GAN, TBC1D19, RELA, VMP1, BMF, ATP2B1, SH3BGRL, TEAD1, RAB5B, RPS6KA5, GGT7, SMURF1, BMX, SIPA1L2, BNIP3, HELLS, CHAMP1, ARID4A, SPTAN1, SOBP, PIANP, COL24A1, IL6ST, APPBP2, SOCS6, HAPSTR1, PCMTD2, NFAT5, OSBPL11, RNF144A, MEGF10, PATJ, ZC3H6, C5orf24, FGF2, IFT56, ZKSCAN1, TEF, MTX3, CYB5B, CLIP3, ONECUT2, PRP4K, RABEP1, CLEC4M, CAMSAP2, TMEM71, PDCD10, BRD3, SMC1A, IPPK, KCNK7, ANGEL1, NR5A2, FBXL18, RNF114, KAT6B, RASSF8, C11orf68, TNFRSF19, YWHAQ, SLC35A5, ZBTB4, NPR3, OSBPL5, NHS, FOXJ3, CHD3, NFATC3, ZNF792, CBFB, NETO2, USP6NL, PCDHGC5, DTNB, PEG10, FOXD3, FLOT2, PRPF38B, BOC, SP1, ZNF365, PRMT2, ABCA13, TLR4, KRT12, FAM110B, TDRD5, LRP1B, MMRN1, ENTPD1, SERPINB5, TMEM106B, SCD, PPIF, BHLHE40, STRBP, EDEM1, MAP3K21, USP6, RHEX, BTRC, LRTM2, VAMP1, GGCX, VIP, SPATA6L, FIGN, GABRG2, UBE2Q1, VAV3, BTN1A1, VCL, ZNF75A, TARBP2, SIRT1, GINS3, PGRMC2, ZNF275, DR1, ARL8A, NOL10, SCN2B, DYRK2, IQGAP1, MTM1, MAPKBP1, UBXN2B, UBE2E3, STX16, KLF9, SLC16A7, HERPUD2, APBA1, PCDHGB6, TPP1, SLC5A3, MRGBP, PCDHA10, LTAP1, STMN4, LSM5, STOX2, SATB1, RAPGEF6, ORAI1, MAPK1, PLCB4, MED13, NID1, VAMP4, EGFR, SSBP2, VCF1, GNAO1, RCOR3, DDX3X, HAP1, ZNF532, PHF20L1, NEK10, PPP3R1, SLC25A22, MTMR4, RPS6KB1, DCP1A, ANKRD28, AFF3, GALNT1, MARK3, TMEM94
Column: DataSheet_1.xlsx-DownregulatedAllvsControl-Generated_at_2019_06_05_18_21_29
Caption: Click here for additional data file

Paper: PMC6748029 (part 5 of 6)
